Source: Rummagene, which extracts columns of genes from supplementary tables. Genes are given as human symbols even where the study used another organism, and not in the table's order.

Genes (15): ADAMTSL1 CD82 CEMIP CLIC5 CP CXCL1 FAP FGF5 GPC6 HTRA1 INHBA MET MMP1 MMP12 MMP13
Column: biomedicines-11-03047.nxml--Symbol
Caption: selected to estimate key driver genes, 10 key driver genes were identified in DEGs (**Table 2**)  Key driver gene analysis of 476 upregulated genes in CD39−CD55+ fibroblastsADAMTS5ADAMTSL1CD82CEMIPCLIC5CPCXCL1FAPFGF5FN1 *1FN1 *2FN1 *3FN1 *4GPC6HTRA1INHBAITIH4 *5ITIH4 *6METMMP1MMP12MMP13

Genes (6): MMP3 PCOLCE SDC4 SELP SEMA3A VEGFC
Column: biomedicines-11-03047.nxml--Symbol_1

Paper: PMC10669511
